Paper: PMC8897431
Source: Rummagene, which extracts columns of genes from supplementary tables. Genes are given as human symbols even where the study used another organism, and not in the table's order.

Column: 41467_2022_28648_MOESM8_ESM.xlsx-SuppData5-Unnamed_5
Caption: Supplementary Data 5
Genes (148): KRAS, CFTR, CAPN3, FRMD7, MEFV, TSHR, TTN, LAMB3, CHRNE, SLC40A1, MAGEL2, RP1, WNT10A, CRB1, IMPG1, DEAF1, GP1BA, SPG7, FLG, SETBP1, TWNK, TSPAN12, NR2E3, DHTKD1, SLC6A19, BRCA2, ADAMTS13, HBB, MYH3, SH3TC2, GDF1, PROK2, TCAP, PLA2G7, C19orf12, CDH23, TNFRSF1A, POLG, SLC4A1, PKLR, MC4R, RDH5, RET, BSCL2, PRNP, NAGLU, KRT14, GHSR, ADGRV1, MFN2, G6PD, AIRE, TMC1, CPT2, SCN4A, IFNGR1, RYR1, COL4A3, TARDBP, TTR, RAD51C, ABCA4, SERPING1, JAK2, WFS1, SDHA, HSPA9, C5, CNGA1, LHCGR, SPR, SLC3A1, CSF1R, LZTR1, PDYN, SLC7A9, SETX, COL4A4, MPO, SQSTM1, POLR1A, ABCC8, UROD, ENPP1, CYP11B1, RDH12, PRX, IDH2, PAX4, ATM, CFI, FLNB, VWF, PALB2, TTC21B, NF1, F11, ERCC6, LBR, TNFRSF13B, PROM1, LDLR, VKORC1, MTHFR, F2, CLCN1, EVC, GJB1, PROS1, SLC5A2, GJB2, GUCY2D, MYH2, KCNQ1, MYBPC3, TGFBI, LAMA3, ASXL1, GUCY2C, CLCNKB, MYOC, MPL, TECTA, TYR, TAF1, ANO5, ALPL, MYH8, CHEK2, MVK, AQP2, SPTA1, PTPRQ, ALG8, FZD4, ATP6V0A4, LRSAM1, COL17A1, LIPC, ROBO4, DUOX2, ABCC6, MYO7A, COL7A1, PROKR2, AFG3L2, SLC2A10, EIF2AK4

Column: 41467_2022_28648_MOESM11_ESM.xlsx-SuppData8-Supplementary_Data_8_OMIM_genes_with_mobile_element_insertion_events_in_exonic_regions
Caption: enrichment of MEIs into intergenic regions (Fig. 2F; two-sided p-value < 0.00001; chi-square = 72.60**8**)  Supplementary Data 8
Genes (17): RNF213, FRRS1L, PLD1, PACS1, SFTPB, GPI, ERMAP, PAX8, PLAT, ADIPOQ, ARHGEF18, PIK3R1, EPM2A, RBM28, HCN1, TTLL5, GEMIN4

Column: 41467_2022_28648_MOESM9_ESM.xlsx-SuppData6-Unnamed_4
Caption: on filtering, annotation and counts are described in Supplementary Information Note 4, Supplementary Figs. **6**  Supplementary Data 6
Genes (7): MYBPC3, LDLR, BRCA2, KCNQ1, SCN5A, RYR1, RET

Column: 41467_2022_28648_MOESM7_ESM.xlsx-SuppData4-Unnamed_5
Caption: analyzed ‘Pathogenic’ or ‘Likely Pathogenic’ (P/LP) ClinVar asserted variants carried by SABE individuals across **4**  Supplementary Data 4
Genes (95): TGFBI, COL6A3, TENM4, AR, TEK, CA4, IMPG2, MEFV, KLHL10, ANOS1, LRP6, TGIF1, NANOS1, AGBL1, DCC, SERPINC1, C5, NOTCH3, DRD4, PDE11A, PARN, SPTA1, HNF1A, ABCB4, MYO7A, SCNN1A, CPOX, LZTR1, WFS1, SLITRK1, C3, ZNF423, CFTR, GDF6, ZIC2, FGFR3, SNTA1, IMPDH1, TTN, VWF, PROKR2, SON, FLG, TYR, BLK, SYCP3, CEL, SERPINA6, APOE, ATXN2, NLRP3, RP1L1, IDS, RHO, TREX1, RAD54L, SLC26A8, SLC2A9, ABCC6, SCN5A, INSL3, MECP2, DMXL2, FZD4, TNC, ROM1, LRP5, GATA4, ABCB6, VSX1, SLC4A1, FOXC1, ROBO4, KRT16, ABCA4, CARD14, GDAP1, SPTBN2, F5, HNRNPA1, CDKN1B, CRYBA1, SETX, KRT81, NLRP12, SHH, KCNQ4, NR5A1, TMEM240, RELN, SCN1B, APOC3, PTCH1, GRHL3, APOC2
